Paper: PMC8566602 (part 1 of 4)
Source: Rummagene, which extracts columns of genes from supplementary tables. Genes are given as human symbols even where the study used another organism, and not in the table's order.

Column: 41467_2021_26505_MOESM4_ESM.txt--CytolotyicEffectors
Caption: with six distinct biological processes in PPBC compared with NPBC (Fig. 2a–f, Supplementary Data **1**)  Supplementary Data 1
Genes (27): BATF, CCL3, CCL4, CD160, CD226, CD3D, CD3E, CD3G, CD8A, CD8B, CD96, CST7, EOMES, FASLG, GNLY, GZMA, GZMB, GZMH, GZMK, ITGAL, KLRK1, NCAM1, NCOR2, NCR1, NKG7, PRF1, TBX21

Column: 41467_2021_26505_MOESM4_ESM.txt--NKCells
Caption: with six distinct biological processes in PPBC compared with NPBC (Fig. 2a–f, Supplementary Data **1**)  Supplementary Data 1
Genes (22): BATF, CCL3, CCL4, CD160, CD226, CD96, CST7, EOMES, FASLG, GNLY, GZMA, GZMB, GZMH, GZMK, ITGAL, KLRK1, NCAM1, NCR1, NKG7, PRF1, PTPRC, TBX21

Column: 41467_2021_26505_MOESM4_ESM.txt--Treg_https_doi_org_10_1016_j_immuni_2019_05_014
Caption: with six distinct biological processes in PPBC compared with NPBC (Fig. 2a–f, Supplementary Data **1**)  Supplementary Data 1
Genes (26): CCL8, CCR8, CD3D, CD3E, CD3G, CD4, CD5, CTLA4, ENTPD1, FOXP3, IKZF2, IL10, IL2RA, IZUMO1R, LAYN, LGALS1, LRRC32, NCOR2, NT5E, PTPRC, SELL, STAT5A, STAT5B, TGFB1, TNFRSF18, TNFRSF4

Column: 41467_2021_26505_MOESM4_ESM.txt--CytolyticCD8_https_doi_org_10_1016_j_cell_2018_05_060
Caption: with six distinct biological processes in PPBC compared with NPBC (Fig. 2a–f, Supplementary Data **1**)  Supplementary Data 1
Genes (23): BATF, CD160, CD226, CD3D, CD3E, CD3G, CD8A, CD8B, CD96, EOMES, FASLG, GNLY, GZMA, GZMB, GZMK, IL12RB1, IL2RB, ITGAL, NCOR2, NKG7, PRF1, PTPRC, TBX21

Column: 41467_2021_26505_MOESM4_ESM.txt--Th1
Caption: with six distinct biological processes in PPBC compared with NPBC (Fig. 2a–f, Supplementary Data **1**)  Supplementary Data 1
Genes (14): CCR5, CD3D, CD3E, CD3G, CD4, CXCR3, IFNG, IL12RB1, IL2, KLRG1, NCOR2, PTPRC, TBX21, TNF

Column: 41467_2021_26505_MOESM4_ESM.txt--Th2Th9_https_doi_org_10_1016_j_immuni_2019_05_014
Caption: with six distinct biological processes in PPBC compared with NPBC (Fig. 2a–f, Supplementary Data **1**)  Supplementary Data 1
Genes (19): CCL17, CCL18, CCL22, CCR3, CCR4, CD247, CD3D, CD3E, CD3G, CD4, CXCR4, GATA3, IL10, IL4, IL9, NCOR2, PTPRC, TRA, TRB

Column: 41467_2021_26505_MOESM4_ESM.txt--Th17
Caption: with six distinct biological processes in PPBC compared with NPBC (Fig. 2a–f, Supplementary Data **1**)  Supplementary Data 1
Genes (18): AHR, BATF, CD3D, CD3E, CD3G, CD4, CSF2, HIF1A, IL17A, IL17F, IL22, IRF4, NCOR2, PTPRC, RORA, RORC, TGFB1, TGFB2

Column: 41467_2021_26505_MOESM4_ESM.txt--Th9
Caption: with six distinct biological processes in PPBC compared with NPBC (Fig. 2a–f, Supplementary Data **1**)  Supplementary Data 1
Genes (11): CCR6, CD3D, CD3E, CD3G, CD4, GATA3, IL9, IRF4, NCOR2, PTPRC, STAT6

Column: 41467_2021_26505_MOESM4_ESM.txt--Tfh
Caption: with six distinct biological processes in PPBC compared with NPBC (Fig. 2a–f, Supplementary Data **1**)  Supplementary Data 1
Genes (14): BCL6, BTLA, CD3D, CD3E, CD3G, CD4, CD40LG, CXCL13, CXCR5, ICOS, IL21, IRF4, NCOR2, PTPRC

Column: 41467_2021_26505_MOESM4_ESM.txt--MAIT
Caption: with six distinct biological processes in PPBC compared with NPBC (Fig. 2a–f, Supplementary Data **1**)  Supplementary Data 1
Genes (10): CCR6, CD3D, CD3E, CD3G, IL17A, NCOR2, PTPRC, RORC, SLC4A10, ZBTB16

Column: 41467_2021_26505_MOESM4_ESM.txt--TCostimulation
Caption: with six distinct biological processes in PPBC compared with NPBC (Fig. 2a–f, Supplementary Data **1**)  Supplementary Data 1
Genes (11): CD2, CD28, CD3D, CD3E, CD3G, ICOS, NCOR2, PTPRC, TNFRSF18, TNFRSF4, TNFRSF9

Column: 41467_2021_26505_MOESM4_ESM.txt--MEL75Exhausted
Caption: with six distinct biological processes in PPBC compared with NPBC (Fig. 2a–f, Supplementary Data **1**)  Supplementary Data 1
Genes (130): ACTB, ACTG1, ALDOA, ANKRD10, APLP2, ARF6, ARID4B, ARL6IP5, ARNT, ARPC2, ARPC5L, ATP5F1B, B2M, CADM1, CALM2, CAPRIN1, CBLB, CD2, CD200, CD27, CD74, CD8A, CD8B, COTL1, CSDE1, CTLA4, DDX3X, DDX5, DGKH, DUSP2, EDEM1, EID1, ESYT1, ETNK1, ETV1, EWSR1, FABP5, FAM3C, FCMR, FCRL3, FYN, GBP2, GFOD1, GNAS, GOLPH3, GPR174, H3-3B, HAVCR2, HLA-A, HLA-DMA, HLA-DPA1, HLA-DQB1, HLA-DRB1, HNRNPC, HNRNPK, HSPA1A, HSPA1B, HSPB1, ID3, IDH2, IFI16, IGFLR1, IL2RG, IRAG2, IRF8, IRF9, ITK, ITM2A, KLRK1, LAG3, LDHA, LIMS1, LITAF, LSP1, LUC7L3, LYST, MATR3, NAB1, NCOA3, NFATC1, NSUN2, OGA, OSBPL3, PAM, PAPOLA, PDCD1, PDE7B, PDIA6, PGGHG, PRF1, PRKCH, PSMB9, PTPN6, PTPN7, PTPRCAP, RAPGEF6, RASSF5, RGS2, RGS4, RNF149, RNF19A, ROCK1, SDF4, SEMA4A, SLA, SNAP47, SNX9, SPDYE5, SPRY2, SRGN, SRSF1, SRSF4, STAT1, STAT3, TAP1, TBC1D4, TBL1XR1, TIGIT, TMBIM6, TNFRSF1B, TNFRSF9, TOX, TPI1, TRAF5, TRIM22, UBB, UBC, VCAM1, WARS1, ZDHHC6

Column: 41467_2021_26505_MOESM4_ESM.txt--WherryViralMel75Blend
Caption: with six distinct biological processes in PPBC compared with NPBC (Fig. 2a–f, Supplementary Data **1**)  Supplementary Data 1
Genes (158): ALDOA, ANKRD10, AP3S1, APLP2, ARHGEF1, ARID4B, ARNT, ASB2, ATP1B3, ATP6V0B, BCL6, BIRC3, BTLA, CADM1, CBLB, CCL4L2, CCT2, CD2, CD200, CD27, CD2BP2, CD8B, CKS2, CREM, CRTAM, CTLA4, CXCL13, DDX3X, DDX3Y, DGKH, DPP7, EGR2, EID1, EIF1B, EIF3H, EIF3L, ELF1, ELMO1, ENTPD1, ETV1, EWSR1, EZR, FABP5, FAM3C, FCMR, FCRL3, FDFT1, FPGS, FUT8, FYN, GBP2, GFOD1, GMDS, GNAS, GPBP1, GPR174, HADHA, HAVCR2, HLA-DMA, HNRNPLL, HNRNPM, HSPA1A, HSPA1B, HSPA6, HSPB1, HSPD1, ID3, IFI16, IGFLR1, IL6ST, INPP5F, IPCEF1, IRAG2, IRF4, IRF8, IRF9, ITK, ITM2A, KCNK5, KLRK1, LAG3, LBH, LIMS1, LITAF, LUC7L3, LYST, MIF4GD, MPG, MRPS21, MYO7A, NAB1, NDFIP2, NFATC1, NMB, NOP58, NR4A2, OGA, OSBPL3, PAM, PARK7, PDCD1, PDE7B, PGGHG, PJA2, PPP1CC, PRKCH, PSAP, PTGER4, PTPN11, PTPN6, PTPN7, PYHIN1, RAPGEF6, RASSF5, RGS2, RGS3, RGS4, RILPL2, RNF19A, RNPS1, SEMA4A, SERINC1, SERINC3, SFXN1, SH2D1A, SIRPG, SLA, SLC38A1, SNAP47, SNX9, SOD1, SPRY2, SPTAN1, SRGN, SRSF4, STAT1, STAT3, TAGAP, TARDBP, TBC1D4, THADA, TIGIT, TMBIM6, TNFRSF1B, TNFRSF9, TOX, TP53INP1, TPI1, TRAF5, TRAT1, TSC22D1, UBE2F, VCAM1, WARS1, XCL2, ZC3H7A, ZFP36L1, ZNF292

Column: 41467_2021_26505_MOESM4_ESM.txt--ScheitingerState2
Caption: with six distinct biological processes in PPBC compared with NPBC (Fig. 2a–f, Supplementary Data **1**)  Supplementary Data 1
Genes (28): CCRL2, CD101, CD200R1, CD244, CD38, CD3D, CD3E, CD3G, CD7, CD8A, CD8B, CFAP126, ENTPD1, IQSEC1, KLRB1, KLRD1, LPAR6, MRC2, MYLIP, NCOR2, NR1I4, PNPLA7, PRKRA, PTPRC, SLC35F5, SWAP70, TNFSF10, TNFSF8

Column: 41467_2021_26505_MOESM4_ESM.txt--ScheitingerSTATE1Reprogrammable
Caption: with six distinct biological processes in PPBC compared with NPBC (Fig. 2a–f, Supplementary Data **1**)  Supplementary Data 1
Genes (32): ANO10, ANXA2, CCR7, CD200, CD28, CD3D, CD3E, CD3G, CD40LG, CD5, CD8A, CD8B, CD9, CRTAM, DPP4, GPM6B, ITGB7, ITM2A, NCOR2, NRP1, NT5E, PTPRC, RECK, REEP2, RGS10, S1PR1, SELL, SLAMF6, TBXA2R, TNFSF14, TRPM1, UPK1A

Column: 41467_2021_26505_MOESM4_ESM.txt--ScheitingerIRREVERSIBLEMouse
Caption: with six distinct biological processes in PPBC compared with NPBC (Fig. 2a–f, Supplementary Data **1**)  Supplementary Data 1
Genes (44): ACOT7, ANXA2, ARAP3, ASB2, BHLHE40, CCL3, CCL4, CD200R1, CD200R1L, CD244, CD3D, CD3E, CD3G, CD8A, CD8B, CDH1, CXCR6, DAPK2, EHD4, FASLG, FCER1G, FGL2, GCNT1, GLP1R, KIF5C, LAT2, LITAF, MMD, MYO6, NCOR2, NIBAN1, NR1I4, NR4A2, OSBPL3, PLEK, PTPRC, RABGAP1L, RGS1, SH2D2A, SPRY2, TMEM38B, TYROBP, UBASH3B, XCL1

Column: 41467_2021_26505_MOESM4_ESM.txt--WherryShort
Caption: with six distinct biological processes in PPBC compared with NPBC (Fig. 2a–f, Supplementary Data **1**)  Supplementary Data 1
Genes (22): CD244, CD38, CD3D, CD3E, CD3G, CD81, CD86, CD8A, CD8B, CTLA4, ENTPD1, EOMES, GZMK, IKZF2, NCOR2, NKG7, PDCD1, PTGER2, PTPRC, TIGIT, TOX, XCL1

Column: 41467_2021_26505_MOESM4_ESM.txt--CoinhibitoryExhausted_https_doi_org_10_1016_j_cell_2018_05_060_https_doi_org_10_1016_j_cell_2018_05_060
Caption: with six distinct biological processes in PPBC compared with NPBC (Fig. 2a–f, Supplementary Data **1**)  Supplementary Data 1
Genes (18): CD160, CD244, CD3D, CD3E, CD3G, CD8A, CD8B, CTLA4, ENTPD1, HAVCR2, LAYN, NCOR2, NR4A2, NR4A3, PDCD1, PTPRC, TIGIT, TOX

Column: 41467_2021_26505_MOESM4_ESM.txt--ProgressiveActivationRudensky
Caption: with six distinct biological processes in PPBC compared with NPBC (Fig. 2a–f, Supplementary Data **1**)  Supplementary Data 1
Genes (13): CCL4, CCL5, CCR5, CD101, CD38, CD3D, CD3E, CD3G, CD5, CXCR4, GZMA, GZMK, IL32

Column: 41467_2021_26505_MOESM4_ESM.txt--NaiveEffectorMemoryDifferentationRudensky
Caption: with six distinct biological processes in PPBC compared with NPBC (Fig. 2a–f, Supplementary Data **1**)  Supplementary Data 1
Genes (15): BCL6, CCR7, CD3D, CD3E, CD3G, CD44, IL7R, ITGAE, KLRG1, LEF1, NCOR2, PRDM1, PTPRC, SELL, TBX21

Column: 41467_2021_26505_MOESM4_ESM.txt--TypeIInterferonresponseRudensky
Caption: with six distinct biological processes in PPBC compared with NPBC (Fig. 2a–f, Supplementary Data **1**)  Supplementary Data 1
Genes (20): ADAR, APOBEC3G, IFI44L, IFI6, IFIH1, IFITM2, IFITM3, IL15, IRF1, ISG15, LY6E, MCOLN2, MX1, NAMPT, OASL, RIGI, RTP4, TENT5C, TLR3, TREX1

Column: 41467_2021_26505_MOESM4_ESM.txt--deVISSERIFNResponse
Caption: with six distinct biological processes in PPBC compared with NPBC (Fig. 2a–f, Supplementary Data **1**)  Supplementary Data 1
Genes (27): ADAR, CXCL10, DHX58, GBP2, GBP3, GBP4, IFI16, IFIH1, IFIT1, IFIT2, IFIT3, IFITM3, IRF1, IRF7, IRF9, ISG15, MX2, OAS1, PSMB8, RSAD2, SOCS1, STAT1, STAT2, TAP1, TREX1, XAF1, ZBP1

Column: 41467_2021_26505_MOESM4_ESM.txt--AntitumorMyeloid
Caption: with six distinct biological processes in PPBC compared with NPBC (Fig. 2a–f, Supplementary Data **1**)  Supplementary Data 1
Genes (27): CCL3, CCR2, CD40, CD68, CD86, CIITA, CSF1R, CXCL10, CXCL11, CXCL9, FCGR1A, HLA-DPB1, IFNB1, IL15, IL27, IRAK1, IRF1, IRF5, IRF8, ITGAM, ITGAX, MX1, MYD88, PTPRC, SIGLEC1, STAT1, STAT2

Column: 41467_2021_26505_MOESM4_ESM.txt--ProtumorMyeloid
Caption: with six distinct biological processes in PPBC compared with NPBC (Fig. 2a–f, Supplementary Data **1**)  Supplementary Data 1
Genes (58): APOE, ARG1, ARG2, CCL13, CCL17, CCL18, CCL20, CCL22, CCL3, CCL8, CCR2, CD163, CD200R1, CD274, CD276, CD33, CD38, CD68, CEBPA, CSF1R, CX3CR1, FCGR1A, FN1, HIF1A, IL10, IL1R2, IL1RN, IL4R, IRF4, ITGAM, ITGAX, KLF4, LDHA, LGALS3, MARCO, MERTK, MMP14, MMP19, MRC1, MSR1, NRP1, NRP2, PDCD1LG2, PPARG, PTPRC, PVR, S100A8, S100A9, S100P, SPP1, STAT3, TGFB1, TGFB2, TGFB3, VEGFA, VEGFB, VEGFC, VEGFD

Column: 41467_2021_26505_MOESM4_ESM.txt--Acuteinflammatorymyeloid
Caption: with six distinct biological processes in PPBC compared with NPBC (Fig. 2a–f, Supplementary Data **1**)  Supplementary Data 1
Genes (41): APCS, APP, CD14, CD163, CD33, CD34, CRP, CSF1R, CX3CR1, CXCL8, FGA, FGB, FGG, HSPA1A, IDO1, IL18, IL1A, IL1B, IL6, ITGAM, ITGAX, KYNU, LDHA, MAZ, MPG, ORM1, PLAT, PLAU, PLAUR, PTPRC, S100A8, S100A9, S100P, SAA1, SAA2, SERPINE1, SIRPA, TGFB1, TGFB2, TGFB3, TLR4

Column: 41467_2021_26505_MOESM4_ESM.txt--PolyMorph
Caption: with six distinct biological processes in PPBC compared with NPBC (Fig. 2a–f, Supplementary Data **1**)  Supplementary Data 1
Genes (11): ADGRE1, CEACAM8, CSF2RA, CTSG, DEFA3, ELANE, FCER1A, IL13, IL4, IL4R, PTPRC

Column: 41467_2021_26505_MOESM4_ESM.txt--TypeIIInterferonResponseRudensky
Caption: with six distinct biological processes in PPBC compared with NPBC (Fig. 2a–f, Supplementary Data **1**)  Supplementary Data 1
Genes (7): CD274, CXCL10, CXCL9, IFNG, IRF1, SMAD7, STAT1

Column: 41467_2021_26505_MOESM4_ESM.txt--HypoxiaHIFregulatedRudensky
Caption: with six distinct biological processes in PPBC compared with NPBC (Fig. 2a–f, Supplementary Data **1**)  Supplementary Data 1
Genes (42): ALDOA, BCL2, BCL2L1, CCR6, CEBPB, CSF2, CXCL8, FAS, FASLG, FKBP4, FOS, GAPDH, IFNB1, IFNG, IL10RA, IL13, IL1R1, IL2RA, IL4, IL5, IL6R, ITGA6, ITK, JUN, MAP2K1, MAP2K2, MAP3K5, MIF, NFATC1, NFKB2, NFKBIE, SLC2A1, SLC2A3, SRC, TGM6, TNF, TNFRSF1B, TNFSF10, TP53, TRADD, TRAP1, VEGFA

Column: 41467_2021_26505_MOESM4_ESM.txt--G1SRudensky
Caption: with six distinct biological processes in PPBC compared with NPBC (Fig. 2a–f, Supplementary Data **1**)  Supplementary Data 1
Genes (109): BRCA1, BRCA2, CCNE1, CCNE2, CCNG2, CDC25A, CDC45, CDC6, CDKN1A, CDKN2C, CDKN3, DHFR, E2F1, E2F5, H1-0, H1-1, H1-10, H1-2, H1-3, H1-4, H1-5, H1-6, H1-7, H1-8, H2AB1, H2AB2, H2AB3, H2AC1, H2AC11, H2AC12, H2AC13, H2AC14, H2AC15, H2AC16, H2AC17, H2AC18, H2AC19, H2AC20, H2AC21, H2AC25, H2AC4, H2AC6, H2AC7, H2AC8, H2AJ, H2AX, H2AZ1, H2AZ2, H2BC1, H2BC11, H2BC12, H2BC12L, H2BC13, H2BC14, H2BC15, H2BC17, H2BC18, H2BC21, H2BC26, H2BC3, H2BC5, H2BC9, H2BW1, H2BW2, H3-3A, H3-3B, H3-4, H3-5, H3-7, H3C1, H3C10, H3C11, H3C12, H3C13, H3C14, H3C15, H3C2, H3C3, H3C4, H3C6, H3C7, H3C8, H4C1, H4C11, H4C12, H4C13, H4C14, H4C15, H4C16, H4C2, H4C3, H4C4, H4C5, H4C6, H4C7, H4C8, H4C9, MACROH2A1, MACROH2A2, MCM2, MCM6, MSH2, NASP, NPAT, PCNA, RRM1, RRM2, SLBP, TYMS

Column: 41467_2021_26505_MOESM4_ESM.txt--G2MRudensky
Caption: with six distinct biological processes in PPBC compared with NPBC (Fig. 2a–f, Supplementary Data **1**)  Supplementary Data 1
Genes (20): AURKA, BIRC5, BUB1, BUB1B, CCNA2, CCNB1, CCNB2, CCNF, CDC20, CDC25B, CDC25C, CDK1, CDKN2D, CENPA, CENPF, CKS2, KIF20A, PLK1, RACGAP1, TOP2A

Column: 41467_2021_26505_MOESM4_ESM.txt--REGEVGARRAWAYScienceMELCAF1
Caption: with six distinct biological processes in PPBC compared with NPBC (Fig. 2a–f, Supplementary Data **1**)  Supplementary Data 1
Genes (105): ADAP2, ALDH2, ANKRD22, C1R, C1S, C1orf54, C3, C4A, CARD9, CCL19, CCL2, CD14, CD163, CD33, CFB, CFP, CIMAP1B, CLEC10A, CLEC12A, CLEC4A, CLIC2, CMKLR1, CP, CSF1R, CSF2RB, CXCL11, CXCL12, CXCL16, CXCL9, CYBB, DHRS9, DRAM1, FBP1, FCER1G, FCGR1A, FCGR3A, FCN1, FGL2, FGR, FLT3, FPR1, FPR2, GHRL, GP1BA, GPBAR1, HCK, HK3, HSD11B1, IFI30, IL15RA, IL18BP, IL34, IL3RA, IL7, KEL, KIF19, LAP3, LGMN, LILRA1, LILRB2, LILRB4, LMO2, LRRC25, MAFB, MNDA, NR1H3, P2RX1, P2RY12, P2RY13, PECAM1, PIK3R6, PILRA, PKHD1L1, PLXDC2, RARRES1, RBM47, RBP5, RGS18, RSPO3, SERPINA1, SERPING1, SH2D3C, SIGLEC6, SIGLEC9, SLC40A1, SLC43A2, SLC7A7, SLC8A1, SLCO2B1, SOD2, SPI1, STAB1, TASL, TFEC, TGM2, TLR2, TMEM176A, TMEM176B, TMEM37, TNFAIP2, TNFSF10, TYROBP, UBD, VNN1, WARS1

Column: 41467_2021_26505_MOESM4_ESM.txt--REGEVGARRAWAYScienceMELTcells
Caption: with six distinct biological processes in PPBC compared with NPBC (Fig. 2a–f, Supplementary Data **1**)  Supplementary Data 1
Genes (38): APOBEC3G, CBLB, CCL5, CD2, CD247, CD28, CD3D, CD3E, CD3G, CD6, CD7, CD8A, CD96, CST7, FYN, GZMK, IL2RB, IL32, ITK, KLRK1, LAT, LCK, NKG7, PRDM1, PRF1, PYHIN1, SH2D1A, SH2D2A, SIRPG, SKAP1, SLA2, SPOCK2, STAT4, TC2N, TCF7, TIGIT, TOX, ZAP70

Column: 41467_2021_26505_MOESM4_ESM.txt--REGEVGARRAWAYScienceMELBcells
Caption: with six distinct biological processes in PPBC compared with NPBC (Fig. 2a–f, Supplementary Data **1**)  Supplementary Data 1
Genes (30): AFF3, BANK1, BCL11A, BLK, BLNK, CCR6, CD19, CD22, CD37, CD79A, CD79B, CLEC17A, CXCR5, FCRL1, FCRLA, HLA-DOB, HVCN1, IRF8, MS4A1, NIBAN3, P2RX5, PAX5, PLCG2, POU2AF1, POU2F2, RALGPS2, RUBCNL, STAP1, TLR10, VPREB3

Column: 41467_2021_26505_MOESM4_ESM.txt--REGEVGARRAWAYScienceMELMacrophages
Caption: with six distinct biological processes in PPBC compared with NPBC (Fig. 2a–f, Supplementary Data **1**)  Supplementary Data 1
Genes (90): ACSL1, ADAP2, AIF1, APOC1, BCL2A1, C1QA, C1QB, C1QC, C1orf162, C3AR1, C5AR1, CCR1, CD14, CD163, CD300E, CD68, CD86, CLEC4A, CLEC7A, CPVL, CSF1R, CSF3R, CSTA, CXCL16, F13A1, FCER1G, FCGR1A, FCGR2A, FCGR3A, FGL2, FGR, FPR1, FPR3, FTL, GK, GLUL, GPX1, HCK, HK3, IFI30, IGSF6, IL18, IL4I1, ITGAM, ITGAX, LILRA1, LILRA5, LILRA6, LILRB2, LILRB4, LIPA, LRRC25, LST1, LYZ, MAFB, MNDA, MS4A4A, MS4A6A, MS4A7, MSR1, NCF2, NINJ1, NLRP3, NPL, OLR1, PILRA, PLAUR, PLBD1, PLIN2, PTAFR, RAB20, RASSF4, RNF144B, S100A9, SERPINA1, SIGLEC1, SIGLEC9, SIRPB1, SLAMF8, SLC11A1, SLC31A2, SLC7A7, SLCO2B1, SPP1, TBXAS1, TLR2, TNFSF13, TYMP, TYROBP, VSIG4

Column: 41467_2021_26505_MOESM4_ESM.txt--REGEVGARRAWAYScienceMELEndothelial_cells
Caption: with six distinct biological processes in PPBC compared with NPBC (Fig. 2a–f, Supplementary Data **1**)  Supplementary Data 1
Genes (92): ADAM15, ADCY4, ADGRF5, ADGRL4, AFAP1L1, ANGPT2, APOLD1, APP, ARHGAP29, CAVIN2, CCL14, CD34, CD9, CDH5, CLDN5, COL4A1, DIPK2B, DOCK9, DYSF, ECE1, ECSCR, EFNA1, EGFL7, ELK3, EMCN, ERG, ESAM, F2RL3, F8, FABP4, FLT4, FXYD6, GFOD2, GNG11, GPR146, HAPLN3, HSPG2, HYAL2, ID1, IL3RA, ITGB4, JUP, KDR, LDB2, LIMS3, LYVE1, MALL, MATN2, MMRN1, MMRN2, MYCT1, NECTIN2, NOS3, NPDC1, PDE2A, PDGFA, PECAM1, PIEZO1, PKP4, PLA2G4C, PLVAP, PODXL, PPM1F, PRCP, PTPRB, RAI14, RAMP2, RAMP3, RASA4, RBP1, RGL2, RGS16, RHOJ, ROBO4, S1PR1, SEMA3A, SLCO2A1, SMAD1, SYT15, TEK, TFPI, TGFBR2, TGM2, THBD, TIE1, TM4SF18, TNFAIP1, TSPAN15, TSPAN18, TSPAN7, VWF, ZNF521

Column: 41467_2021_26505_MOESM4_ESM.txt--REGEVGARRAWAYScienceMELCAFs2
Caption: with six distinct biological processes in PPBC compared with NPBC (Fig. 2a–f, Supplementary Data **1**)  Supplementary Data 1
Genes (86): ABI3BP, ACTA2, ADAM33, ADAMTS2, AMOTL2, ANTXR1, AOX1, C1R, C1S, C3, CA12, CCDC80, CCN2, CD248, CKAP4, CLDN11, COL14A1, COL1A1, COL1A2, COL3A1, COL5A2, COL6A1, COL6A2, COL6A3, CPE, CPXM1, CRISPLD2, CXCL12, CXCL14, CYBRD1, CYP1B1, DCN, DPT, ELN, F3, FAP, FBLN1, FBLN5, FBN1, FGF7, FHL2, GFPT2, IGF2, IGFBP5, IGFBP6, ISLR, LOX, LPAR1, LTBP2, LUM, MFAP4, MFAP5, MGST1, MMP2, MSC, MXRA8, NID2, OLFML2B, OLFML3, PALLD, PAPSS2, PCOLCE, PCSK5, PDGFRA, PDGFRB, PDGFRL, PLAC9, PODN, PRELP, PRRX1, PTGIS, RARRES2, RCN3, SCARA3, SERPINF1, SPOCK1, SULF1, SVEP1, TAGLN, THBS2, THY1, TMEM119, TPM1, TPM2, TPST1, VASN

Column: 41467_2021_26505_MOESM4_ESM.txt--ScottBrowneConservedLCMVTumorExhaustion
Caption: with six distinct biological processes in PPBC compared with NPBC (Fig. 2a–f, Supplementary Data **1**)  Supplementary Data 1
Genes (159): ALCAM, ARHGAP19, ARL14EP, ASF1B, ASNS, ASPM, AURKB, BARD1, BIRC5, BRIP1, BUB1, BUB1B, CASP3, CCDC34, CCL3, CCNA2, CCNB1, CCNB2, CCNE1, CD160, CDC20, CDC45, CDC6, CDCA2, CDCA3, CDCA8, CDK1, CDKN3, CENPA, CENPE, CENPF, CENPH, CENPW, CEP43, CEP55, CERS6, CHEK1, CKAP2, CKAP2L, CKS1B, CLSPN, CYTH3, DHFR, DLGAP5, DTL, DUT, E2F8, ECT2, EGR2, EIF2S2, EZH2, FIGNL1, FOXM1, GEN1, GINS2, GMNN, GPD2, HAT1, HAVCR2, HELLS, HMGB3, HMMR, HSPA4L, IKZF2, INCENP, IRF4, IRF8, ITM2A, KIF11, KIF14, KIF15, KIF20B, KIF23, KIF2C, KIF4A, KNL1, KNSTRN, KPNA3, LAG3, LCLAT1, LIG1, LRR1, MAD2L1, MCM10, MCM3, MCM4, MCM5, MCM7, MELK, MIS18BP1, MKI67, MMD, MMS22L, MTHFD1L, MYBL2, NCAPD2, NCAPG, NCAPG2, NCAPH, NEIL3, NEK2, NR4A2, NRP1, NSD2, NUF2, NUSAP1, PDCD1, PERP, PLEK, PLK1, PLSCR1, POLA1, POLE, POLE2, POLR1B, PRELID2, PRELID3B, PRIM1, PRIM2, PRR11, PSAT1, RACGAP1, RAD51, RAD54L, RFC3, RFC4, RGS1, RGS16, RNASEH2B, RRM1, RRM2, SGO1, SMC2, SPAG5, STK39, STMN1, TACC3, TCF19, TFDP1, TICRR, TIGIT, TIPIN, TK1, TMPO, TNFRSF9, TOP2A, TOX, TPX2, TRIP13, TUBA1B, TYMS, UBASH3B, UBE2C, UHRF1, WDHD1, WDR76, XCL1, YWHAE, ZBTB32

Column: 41467_2021_26505_MOESM4_ESM.txt--AntitumorDendriticcells
Caption: with six distinct biological processes in PPBC compared with NPBC (Fig. 2a–f, Supplementary Data **1**)  Supplementary Data 1
Genes (54): ADAR, APOBEC3G, B2M, BATF3, CD86, HLA-A, HLA-B, HLA-C, HLA-DMA, HLA-DMB, HLA-DOB, HLA-DPA1, HLA-DPB1, HLA-DQA1, HLA-DQB1, HLA-DRA, HLA-DRB3, HLA-DRB4, ID2, IFI44L, IFI6, IFIH1, IFITM2, IFITM3, IL15, IRF1, IRF5, IRF8, ISG15, ITGAE, ITGAX, LY6E, MCOLN2, MR1, MX1, MX2, NAMPT, OAS1, OASL, PSMB7, PSMB9, PTPRC, RIGI, RTP4, TAP1, TAP2, TAPBP, TENT5C, THBD, THBS1, TLR3, TLR5, TREX1, XCR1

Column: 41467_2021_26505_MOESM4_ESM.txt--HUMANCAFibroblastsF1Thienpont
Caption: with six distinct biological processes in PPBC compared with NPBC (Fig. 2a–f, Supplementary Data **1**)  Supplementary Data 1
Genes (12): ASPN, CCN2, COL10A1, CTHRC1, MMP11, MMP2, PDGFRA, PDGFRB, PDGFRL, PDPN, TGFB3, VCAN

Column: 41467_2021_26505_MOESM4_ESM.txt--HUMANCAFibroblastsF2Thienpont
Caption: with six distinct biological processes in PPBC compared with NPBC (Fig. 2a–f, Supplementary Data **1**)  Supplementary Data 1
Genes (15): ACTG2, CCN2, COL4A2, COX4I2, EGFL6, GJA4, HIGD1B, MMP11, MMP2, PDGFRA, PDGFRB, PDGFRL, PDPN, PTP4A3, TGFB3

Column: 41467_2021_26505_MOESM4_ESM.txt--HumanCAF1Bernstein
Caption: with six distinct biological processes in PPBC compared with NPBC (Fig. 2a–f, Supplementary Data **1**)  Supplementary Data 1
Genes (56): ACTN1, ARF4, ASPN, BPGM, CALU, CAV1, CCN2, CHN1, COL12A1, COL1A1, COL3A1, COL5A1, COL6A1, CTHRC1, FAP, GPM6B, HIF1A, IFI27, IL1R1, INHBA, LGALS1, LOXL2, LUM, LY6E, MFAP2, MMP11, MMP2, NREP, PDGFRA, PDGFRB, PDGFRL, PDPN, PLAUR, POSTN, PRDM1, PTK7, PXDN, RAB31, RCN3, RIN2, S100A16, SERPINE1, SERPINH1, SPARC, SPHK1, TGFB3, THBS2, THY1, TMEM45A, TNC, TNFAIP6, TNFRSF12A, TPM1, TPM4, TWIST1, WNT5A

Column: 41467_2021_26505_MOESM4_ESM.txt--HumanCAF2Bernstein
Caption: with six distinct biological processes in PPBC compared with NPBC (Fig. 2a–f, Supplementary Data **1**)  Supplementary Data 1
Genes (56): A2M, ABCA8, ABI3BP, ADAMTS1, ADH1B, ALDH1A1, APOD, BTG2, C3, CCN2, CFD, CXCL12, CXCL14, CYBRD1, DPT, EFEMP1, FAP, FBLN1, FGF7, FHL1, GPC3, GPX3, GSN, HSPB6, IGF1, ITM2A, LTBP4, MAMDC2, MFAP4, MGP, MGST1, MMP11, MMP2, NFIA, PDGFRA, PDGFRB, PDGFRL, PDK4, PDPN, PLA2G2A, PLTP, PODN, PRELP, PTGDS, RNASE4, SELENOP, SFRP1, SMOC2, SPARCL1, SRPX, TGFB3, THY1, TNXB, VIT, ZBTB16, ZFP36

Column: 41467_2021_26505_MOESM4_ESM.txt--RussoParity39UPof43
Caption: with six distinct biological processes in PPBC compared with NPBC (Fig. 2a–f, Supplementary Data **1**)  Supplementary Data 1
Genes (35): AMPD1, APOBEC3G, BLNK, CCL5, CCR5, CD2, CD27, CD3D, CD96, CXCR6, DSC3, EAF2, FCRL5, FZD8, GPR171, GZMK, IRF4, ITK, KCNMA1, KIF5C, KLRB1, LDLRAD4, LTBP2, MEI1, RASSF5, RNF183, SCN7A, SEL1L3, SLAMF1, SLAMF7, SPINK2, SULF2, TNFRSF17, TP53AIP1, YME1L1

Column: 41467_2021_26505_MOESM4_ESM.txt--RussoParityLongTermChange
Caption: with six distinct biological processes in PPBC compared with NPBC (Fig. 2a–f, Supplementary Data **1**)  Supplementary Data 1
Genes (85): AMPD1, APOBEC3G, ASPHD2, BLNK, C1S, C3, CCR2, CCR5, CD2, CD38, CD3D, CD52, COLGALT2, CRTAM, CXCL10, CYFIP2, DACT1, DKK2, DKK3, EAF2, EHD3, EMB, EPHA7, FCRL5, FGF1, FGFR2, FHOD3, GPR183, HCLS1, HLA-DOA, HLA-DPB1, HSD17B2, IGLL5, IL12RB1, IL2RB, IRF4, KBTBD8, KY, LAMA2, LAMP3, LBH, LPXN, MED24, MEI1, MFAP4, MPZL1, MTHFD1L, MZB1, NFATC2, NPAS3, OSBPL3, OSR2, PAWR, PDE1C, PDGFRA, PI3, PIP5K1B, PLAAT4, PLP2, PODXL, POU2AF1, PPP2R2B, PRKCQ, PRSS12, PTGFR, RASSF5, SAMSN1, SCN7A, SCNN1G, SEL1L3, SETBP1, SIPA1L1, SLAMF7, SLFN13, SPHK1, SPOCK2, STK17A, TCF19, TENT5C, TMEM255A, TNFRSF17, TOX, TP53AIP1, UBE2J1, YME1L1

Column: 41467_2021_26505_MOESM4_ESM.txt--RussoParityLongTermConstant
Caption: with six distinct biological processes in PPBC compared with NPBC (Fig. 2a–f, Supplementary Data **1**)  Supplementary Data 1
Genes (58): BBOX1, BHLHE22, CCL19, CCL2, CDCA7, COA1, CX3CR1, CYS1, DCN, DIRAS3, DSC3, DSG3, EGR3, EPHB1, FAM169A, FAT2, FDCSP, FHL2, FZD8, GLI3, GPR65, HAS3, HLA-DPA1, HLA-DRA, JCHAIN, KCNMA1, KIF5C, KLHL29, KRT5, LDLRAD4, LTBP2, MYLK, NAP1L2, NFASC, PARP8, PDLIM4, PRKACB, PRKCA, RASGRP1, RIMS3, RNF183, RTP4, SALL1, SDC1, SULF1, SULF2, SUSD4, TAGLN, TLR7, TNS4, TREM2, TYMS, UHRF1, USP31, VCAM1, WIPF3, XDH, ZIC1

Column: 41467_2021_26505_MOESM4_ESM.txt--RussoParityLongTermDown
Caption: with six distinct biological processes in PPBC compared with NPBC (Fig. 2a–f, Supplementary Data **1**)  Supplementary Data 1
Genes (23): BMP5, BTG1, C3orf70, COL1A1, COL6A6, CXCL1, DZANK1, EDN1, ENPP6, FOXQ1, GLRB, GSAP, HEPACAM2, KCNA1, LRRC2, MFAP3L, MLLT3, NDST1, RAPGEF4, SCARB2, SLC31A1, TM4SF18, WIF1

Column: 41467_2021_26505_MOESM4_ESM.txt--RussoParityTransientDown
Caption: with six distinct biological processes in PPBC compared with NPBC (Fig. 2a–f, Supplementary Data **1**)  Supplementary Data 1
Genes (26): ADAMTS18, AMFR, C9orf152, CA2, CLIC6, COL3A1, DLG5, ELOVL2, EREG, FMO5, GLA, GREM1, GRIA3, KCNE4, KDM4B, PMAIP1, PRELID3B, PRSS23, PTHLH, SBSPON, SLC26A3, SRSF6, TCIM, TOX3, UGT2B15, ZNF385B

Column: 41467_2021_26505_MOESM4_ESM.txt--RussoParityTransientUp
Caption: with six distinct biological processes in PPBC compared with NPBC (Fig. 2a–f, Supplementary Data **1**)  Supplementary Data 1
Genes (80): ANXA1, ARHGAP30, ARHGAP9, ATP2A3, C16orf54, CALHM6, CAMK4, CCL5, CD247, CD27, CD48, CD53, CD69, CD8A, CD96, CLDN19, CORO1A, CST7, CXCL14, CXCL9, CXCR6, CYB5R2, CYTIP, DERL3, DRC9, EOMES, EVI2B, FASLG, FYB1, GPR171, GPR18, GZMA, GZMK, HAPLN3, HCST, IKZF1, IL16, IL7R, ITGAL, ITK, JAK3, KLHL6, KLRB1, LAT, LAX1, LCK, LCP2, LY9, MFGE8, MOB3B, NCOR2, NTRK2, PLCXD2, POU6F1, PPOX, PRIMA1, PRKCB, PRRT2, PSMB9, PTPN22, PTPRC, PYHIN1, SAMD3, SASH3, SCML4, SELPLG, SEMA4D, SH2D1A, SLAMF1, SP140, SPINK2, SSPN, STMN2, TAGAP, THEMIS, TP73, TRAF3IP3, TSPAN12, VIT, XCL1

Column: 41467_2021_26505_MOESM4_ESM.txt--TonettiInvolutionSignificant
Caption: with six distinct biological processes in PPBC compared with NPBC (Fig. 2a–f, Supplementary Data **1**)  Supplementary Data 1
Genes (14): B2M, CCL21, CDH1, COL1A1, ERBB2, ESR1, ESR2, LBP, PGR, SAA1, SAA2, TGFB3, TIMP2, VEGFA

Column: 41467_2021_26505_MOESM4_ESM.txt--TonettiInvolutionSigUp
Caption: with six distinct biological processes in PPBC compared with NPBC (Fig. 2a–f, Supplementary Data **1**)  Supplementary Data 1
Genes (7): B2M, CCL21, ESR2, LBP, SAA1, SAA2, TIMP2

Column: 41467_2021_26505_MOESM4_ESM.txt--TonettiInvolutionSigDown
Caption: with six distinct biological processes in PPBC compared with NPBC (Fig. 2a–f, Supplementary Data **1**)  Supplementary Data 1
Genes (7): CDH1, COL1A1, ERBB2, ESR1, PGR, TGFB3, VEGFA

Column: 41467_2021_26505_MOESM4_ESM.txt--TonettiInvolutionSelect
Caption: with six distinct biological processes in PPBC compared with NPBC (Fig. 2a–f, Supplementary Data **1**)  Supplementary Data 1
Genes (54): ADAM10, ADAM9, B2M, CCL21, CCL7, CCL8, CCN2, CD14, CD68, CDH1, COL1A1, CSF3, CTNNB1, CXCL1, CXCL12, CXCL8, CXCL9, CXCR4, ELN, ERBB2, ESR1, ESR2, FBN1, FN1, IFNG, IL10, IL11, IL13, IL1A, IL1B, IL6, LBP, MMP1, MMP10, MMP12, MMP14, MMP15, MMP2, MMP3, MMP9, NFKB1, PDGFA, PGR, PRKCA, PTGS2, SAA1, SAA2, STAT3, TGFB1, TGFB3, TIMP2, TNC, TNF, VEGFA

Column: 41467_2021_26505_MOESM4_ESM.txt--WinslowBCR13C1QSig
Caption: with six distinct biological processes in PPBC compared with NPBC (Fig. 2a–f, Supplementary Data **1**)  Supplementary Data 1
Genes (26): C1QA, C1QB, C1QC, C3AR1, CD53, CD68, CD86, CYTH4, DOK2, FAM78A, FCER1G, FERMT3, FGD2, ITGB2, LAIR1, LAPTM5, LILRB1, LILRB2, LILRB4, LRRC25, MS4A6A, MYO1F, NCF4, SLC7A7, SPI1, TIPE2

Column: 41467_2021_26505_MOESM4_ESM.txt--WinslowBCR12HLASign
Caption: with six distinct biological processes in PPBC compared with NPBC (Fig. 2a–f, Supplementary Data **1**)  Supplementary Data 1
Genes (53): C16orf54, CCL5, CCR5, CD2, CD247, CD27, CD3D, CD3E, CD3G, CD52, CD74, CD8A, CD96, CRTAM, CXCR6, FASLG, FGL2, GMFG, GPR171, GZMA, GZMH, GZMK, GZMM, HCST, HLA-DMA, HLA-DMB, HLA-DOA, HLA-DPA1, HLA-DPB1, HLA-DRA, IKZF1, IL12RB1, ITK, KCNA3, KLRK1, LCP2, LST1, PRKCB, PSTPIP1, PTPN7, PYHIN1, RASAL3, SAMD3, SCML4, SH2D1A, SLA2, SLAMF6, SPN, TBC1D10C, TESPA1, THEMIS, TRAT1, ZNF831

Column: 41467_2021_26505_MOESM4_ESM.txt--YWBCANDERSOncotarget2015
Caption: with six distinct biological processes in PPBC compared with NPBC (Fig. 2a–f, Supplementary Data **1**)  Supplementary Data 1
Genes (17): ADM, ANGPTL4, AURKA, BUB1, CXCL12, EGFR, EYA2, KRT5, KRT6A, KRT6B, MYBL2, MYCN, NDRG1, SIX1, SNAI1, UGT8, VEGFA
